Paper: PMC9868253 (part 2 of 2)
Gene lists read by software from the paper's tables and supplementary files (Rummagene). Names were converted to human gene symbols, whatever the organism studied; row order is not kept.

Column: Table2.XLSX-DEXSeqResults_DM1-external_gene_name
Caption: Click here for additional data file
Genes (1308): AACS, AAMDC, ABCA1, ABCA6, ABCD3, ABI2, ABLIM1, ABLIM2, ACACB, ACADVL, ACAP2, ACOT11, ACOT8, ACOT9, ACSBG1, ACSF2, ACSS3, ACTA1, ACTN2, ACTN4, ACVR1, ACVR2A, ADAMTS2, ADD1, ADGRA2, ADGRF3, ADGRV1, ADNP, ADPRHL1, ADSS1, AFDN, AGBL1, AGBL5, AGL, AGO1, AGPS, AGTPBP1, AHCYL1, AIFM1, AIMP1, AK2, AKAP1, AKAP9, AKNA, AKR1A1, AKT1, AKT2, AKTIP, ALDH1L1, ALDH5A1, ALMS1, ALPK3, ANGPT1, ANK1, ANK3, ANKH, ANKLE2, ANKRD10, ANKRD26, ANKRD27, ANKRD36C, ANKRD37, ANKRD9, ANXA4, ANXA6, AOX1, AP2A1, AP2B1, AP2M1, AP3D1, AP3M2, AP5M1, APBB1, APBB2, APIP, APPL1, ARAP2, ARG2, ARHGAP10, ARHGAP12, ARHGAP21, ARHGAP28, ARHGAP5, ARHGEF10L, ARHGEF7, ARID5B, ARK2C, ARPP21, ARX, ASB15, ASB5, ASB6, ASB8, ASPH, ATCAY, ATF4, ATF7IP, ATG12, ATG16L2, ATP1A1, ATP1A4, ATP2A1, ATP2A2, ATP2B1, ATP6V1D, ATP6V1H, ATP8A1, ATRX, ATXN2, AUTS2, BARD1, BCL2, BCL2L13, BCL7C, BCLAF3, BDNF, BDP1, BECN1, BEST1, BEST3, BICC1, BICD1, BICD2, BID, BIN1, BLCAP, BLTP1, BLTP2, BOD1, BOLA3, BOLL, BPGM, BRAF, BRD10, BRD4, BRF1, BTBD7, BTD, BTF3, BTNL9, C10orf67, C12orf75, C15orf61, C19orf12, C19orf47, C1orf52, C2CD3, C2orf68, C5orf15, C9orf85, CA14, CACNA1S, CACNA2D1, CACNA2D3, CACNB1, CACYBP, CALM1, CALM3, CALU, CAMK2A, CAMK2B, CAMK2D, CAMK2G, CAMKMT, CAMTA1, CAPN2, CAPZB, CARM1, CARS2, CASKIN1, CASP8, CAST, CBX1, CCDC102B, CCDC137, CCDC138, CCDC157, CCDC18, CCDC60, CCDC62, CCDC63, CCDC66, CCDC7, CCDC80, CCDC92, CCDC93, CCNH, CCNI, CCR3, CCT7, CD36, CD47, CD55, CD99, CD99L2, CDC42BPA, CDC50B, CDC73, CDH2, CDIN1, CDIP1, CDK5RAP2, CDYL, CEBPG, CELF1, CELF2, CENPC, CEP128, CEP170, CEP295, CEP44, CEP68, CEP72, CERS2, CERT1, CFL2, CHD6, CHPF, CHST9, CHTOP, CHUK, CIAO1, CIMIP2B, CIRBP, CISD2, CLASP1, CLASP2, CLCN1, CLCNKA, CLIP1, CLK1, CLK3, CLNS1A, CLTB, CLTCL1, CMAS, CMC1, CMYA5, CNBD2, CNKSR2, CNOT7, CNTRL, COA6, COBL, COL21A1, COL28A1, COL6A6, COPZ2, COQ2, COQ6, CORO6, COXFA4L2, CPSF6, CRB2, CREB3L2, CREM, CRYAB, CSMD1, CSNK1D, CSNK2A1, CSTPP1, CTIF, CTNNB1, CTSH, CUEDC1, CUX1, CYB561A3, CYB5R1, CYBC1, CYC1, CYP2J2, CYREN, DAAM2, DAB2IP, DAPK2, DAPP1, DARS1, DCAF10, DCAF6, DCDC2, DDA1, DDB1, DDX11, DDX18, DDX24, DDX59, DES, DESI1, DGKD, DGLUCY, DHCR24, DHRS1, DHRS3, DHRS4, DIAPH1, DIAPH2, DIO2, DIP2B, DISP1, DLEU7, DMAC2, DMD, DNAAF9, DNAH1, DNAH10, DNAH11, DNAH3, DNAI4, DNAJB1, DNAJB2, DNAJB6, DNAJC13, DNAJC3, DNAJC8, DNAL1, DNASE1L1, DNASE2, DNM1L, DNM3, DNTTIP2, DOCK7, DOCK9, DPF2, DPH7, DPY19L3, DRC8, DST, DSTN, DTNA, DUSP7, DVL3, DYM, DYNC1H1, DYNC2H1, DYNC2LI1, DYRK1A, DYRK2, E2F4, E2F5, EAF1, ECI1, ECPAS, EEF1D, EFCAB14, EFR3A, EFTUD2, EGFLAM, EHD1, EIF2AK3, EIF2B3, EIF2B5, EIF2D, EIF2S1, EIF3F, EIF4E2, EIF4G1, ELMOD2, ELOF1, ELP2, ELP4, EMC9, ENAH, ENDOV, ENO3, ENOSF1, ENSA, ENTPD6, ENTREP1, EOLA1, EPC1, ERAP1, ERBB2, ERCC6, ERGIC1, ERICH1, ERN1, ESRRA, ESYT2, ETF1, ETFA, ETFRF1, EWSR1, EXOC3, EXOC7, EXT1, EYA4, FABP7, FAHD1, FAM114A2, FAM120AOS, FAM133B, FAM13A, FAM13C, FAM151A, FAM169A, FAM184B, FANCC, FANCI, FANCM, FASTK, FASTKD1, FASTKD2, FAT1, FBRSL1, FBXO11, FBXO32, FBXO34, FBXW11, FBXW4, FBXW5, FBXW8, FCGRT, FERMT2, FEZ2, FGD6, FGF13, FGGY, FH, FHL1, FHL2, FHL3, FHOD1, FILIP1, FKBP4, FLNC, FN1, FNDC5, FOXK2, FOXP2, FOXRED1, FRS2, FTO, FUOM, FUS, FXR1, FXR2, FYB2, FYN, G3BP1, GADD45GIP1, GAK, GAPDH, GAPVD1, GART, GBF1, GDAP1, GGNBP2, GIN1, GIPC1, GIT2, GLG1, GLI3, GNAS, GOLGA4, GOLGA8B, GOLIM4, GOLM1, GPAA1, GPATCH1, GPC1, GPCPD1, GPD1, GPM6B, GPNMB, GPR87, GPRC5B, GPSM2, GPT2, GPX3, GRAMD1B, GREB1L, GRIP2, GRK4, GRPEL2, GSAP, GSE1, GSTM3, GTF3A, GTF3C2, GTPBP1, GTPBP4, GUK1, GULP1, HACD1, HBB, HBS1L, HDAC6, HDAC9, HDDC2, HEBP2, HECTD1, HECTD2, HECW1, HEMK2, HERC1, HERPUD1, HEXB, HIPK1, HK1, HMGB1, HMGCLL1, HMGXB4, HNRNPF, HNRNPH1, HNRNPH3, HNRNPU, HP1BP3, HPS5, HSP90AB1, HSPA12A, HSPBAP1, HSPG2, IARS1, IDH2, IDH3A, IDH3B, IDI1, IFFO1, IFT27, IFT88, IGDCC4, IL3RA, ILF3, IMPA2, IMPDH2, INPP4A, INPP4B, INPP5K, INSR, IQCK, IQSEC1, ISCU, ITGA3, ITGA7, ITGAE, ITGB1, ITPR1, ITSN1, JAK2, KANSL1L, KANTR, KARS1, KAT6A, KAT8, KAZALD1, KBTBD12, KBTBD2, KCNMA1, KCNT1, KDM2A, KDM2B, KDM4B, KDM5B, KDSR, KIAA0930, KIAA1217, KIF13A, KIF15, KIF1C, KIF22, KIF24, KLHL21, KMT2C, KMT2E, KPNA4, KRI1, KTN1, KY, LAMP2, LCMT1, LCOR, LCORL, LDAF1, LDB3, LGMN, LIMCH1, LIMK1, LIMS1, LIN9, LLGL1, LMO3, LMO4, LMOD1, LMTK2, LNX1, LONP2, LPIN1, LPP, LRIG3, LRP1, LRPPRC, LRRC28, LRRC7, LSG1, LSM5, LSS, LTBP3, LTO1, LUC7L, LYRM1, LYSMD4, MACF1, MACROH2A2, MAD2L2, MAFK, MAGED2, MAGIX, MALSU1, MAN1A2, MAN2C1, MAP3K1, MAP3K11, MAP3K12, MAP3K20, MAP3K7CL, MAP4, MAP4K1, MAP4K4, MAP7D3, MAPK8IP3, MAPK9, MAPRE2, MAPT, MARCHF1, MARCHF6, MASP1, MATN2, MB, MBD1, MBD5, MBNL1, MBNL2, MBOAT2, MCCC2, MCFD2, MDN1, ME2, MED12L, MED13, MED13L, MED21, MEF2C, MEF2D, MET, METAP2, METTL22, METTL25B, MFF, MFN2, MFSD8, MGA, MGAT1, MGST2, MGST3, MIA3, MIB2, MIEN1, MIF4GD, MINDY3, MIOS, MIPOL1, MIX23, MKLN1, MKRN1, MLF1, MLXIP, MMADHC, MMP14, MMP19, MMS19, MN1, MNMIP1, MORF4L1, MPDZ, MPI, MPPE1, MPRIP, MRAS, MRPL27, MRPL35, MRPL37, MRPL52, MRPS11, MRPS14, MRPS15, MRPS22, MRPS25, MRPS33, MS4A6A, MSI2, MSR1, MSRB1, MSRB2, MTCH2, MTCL1, MTF2, MTHFD2, MTHFSD, MTMR1, MTMR14, MTO1, MTR, MVK, MXRA7, MYBBP1A, MYBPC1, MYH10, MYH11, MYH14, MYH3, MYH8, MYL2, MYL3, MYLK, MYLK2, MYO1B, MYO7B, MYO9A, MYOM1, MYOM2, MYOT, MYPN, MYRIP, NAA30, NAF1, NARF, NAT9, NAV2, NAXE, NBAS, NBPF20, NCAM1, NCAPD2, NCOA2, NCOR2, NDUFA10, NDUFA12, NDUFAF5, NDUFAF6, NDUFB6, NDUFB9, NDUFS4, NDUFS7, NDUFV3, NEB, NECAB3, NEDD4, NEDD9, NEK10, NEK9, NEMF, NEO1, NET1, NEU3, NEXN, NFIX, NINJ2, NIPA2, NIPAL1, NIPBL, NIT2, NKIRAS1, NKIRAS2, NMRK1, NOLC1, NOP16, NPAS2, NPEPPS, NPHP1, NPLOC4, NR2C2, NR3C2, NRAP, NRBP1, NREP, NRG4, NSD1, NT5C2, NT5DC2, NUDCD3, NUMA1, NUP205, NUP210L, OBSCN, OCIAD1, ODR4, OGA, OPA1, OSBP2, OSBPL2, OSBPL6, OTOGL, OXNAD1, P4HA2, PACSIN3, PAFAH1B2, PAK1, PALM2AKAP2, PALS2, PARD3, PATJ, PCCA, PCM1, PCNX4, PDCD2, PDCD5, PDE4D, PDE4DIP, PDE5A, PDHX, PDLIM3, PDLIM5, PDLIM7, PDP1, PFKFB3, PFKL, PFKM, PGAP1, PGF, PGM2L1, PGP, PHF21A, PHF8, PHKA1, PHKA2, PHKB, PHLPP2, PHTF2, PI4KB, PICALM, PIGL, PIGV, PJA1, PKD2L2, PKDCC, PKM, PKNOX2, PLA2G4C, PLAAT3, PLCE1, PLEC, PLEKHA1, PLGLB1, PLPP7, PLXNA1, PMEPA1, PMFBP1, PNCK, PNISR, POFUT3, POGZ, POLA1, POLB, POLD2, POLI, POLR1E, POLR2B, POLR2F, POLR2J, POSTN, PPARA, PPARGC1B, PPFIA1, PPFIA4, PPL, PPP1CA, PPP1CC, PPP1R15A, PPP1R2, PPP1R9A, PPP2CB, PPP2R2A, PPP2R3A, PPP2R3B, PPP2R5B, PPP3CB, PPP6R2, PRDM11, PREP, PREPL, PRKAG2, PRKAG3, PRKAR2B, PRKCZ, PROS1, PROX1, PRPF38A, PRRC2A, PRSS12, PRX, PSD, PSMA7, PSMB1, PSMC5, PSMD12, PSMD7, PSME4, PTAR1, PTCD3, PTOV1, PTPN2, PTPN23, PTPN4, PTPRE, PTPRM, PTPRQ, PTS, PTTG1IP, PXDNL, PYGM, PYM1, QKI, QRICH1, RAB10, RAB4A, RABEP2, RABGAP1L, RADX, RAF1, RALGAPA1, RALGAPB, RANBP17, RANGAP1, RAP1B, RAPGEF1, RARB, RASA2, RASAL2, RASSF4, RBBP4, RBFOX1, RBFOX2, RBL1, RBM24, RBM25, RBM28, RBM33, RBX1, RCL1, RELL1, RER1, RETREG2, REV3L, RFC1, RFNG, RFTN1, RFX5, RGS6, RIC8B, RICTOR, RIF1, RILP, RIMKLA, RMND1, RMP64, RNASEH2C, RNF121, RNF130, RNF220, RNLS, RNPS1, ROCK1, RP9, RPA1, RPA3, RPGRIP1L, RPL14, RPL30, RPL31, RPL37, RPL38, RPL41, RPLP0, RPRD1A, RPS15, RPS19, RPS23, RPS25, RPS27, RPS5, RPS6KA3, RPS6KB2, RPUSD4, RREB1, RRP12, RSAD1, RTCB, RTN2, RTN3, RTN4, RUFY1, RUSC1, RUVBL1, RWDD1, RYR1, S100A6, SACS, SAFB2, SAMD11, SAMD14, SAMD4A, SAR1B, SATB2, SATL1, SBNO2, SCN1B, SCN5A, SCOC, SCRN3, SDHC, SEC11A, SEC13, SEC24B, SEC63, SECISBP2, SELENOI, SEMA4D, SEMA6C, SEPSECS, SEPTIN11, SERPINB6, SETD3, SETD4, SF1, SF3B3, SGCE, SGSM1, SGTA, SH2B3, SH2D3C, SH3GLB2, SH3PXD2A, SH3RF2, SHISA4, SIRT2, SIRT3, SIVA1, SKIC8, SLAIN2, SLC11A2, SLC15A4, SLC16A1, SLC1A3, SLC25A13, SLC25A16, SLC25A17, SLC25A23, SLC25A37, SLC25A4, SLC27A1, SLC2A8, SLC35F5, SLC38A10, SLC41A1, SLC41A3, SLC44A2, SLC4A4, SLC4A7, SLC7A2, SLC8A3, SLF2, SLIT3, SLMAP, SMARCA2, SMARCA5, SMARCD1, SMPD4, SMPDL3A, SMU1, SNAP25, SNF8, SNU13, SNX1, SNX17, SNX25, SORBS1, SORT1, SPAG16, SPAG9, SPATA7, SPATS2L, SPDL1, SPG7, SPNS2, SPSB4, SPTAN1, SRL, SRRM1, SRRM2, SSH2, SSH3, SSU72, ST3GAL1, ST3GAL5, STAT2, STAT3, STK25, STK3, STK40, STRIT1, STRN3, STYXL1, SUGP2, SUMF1, SVIL, SYNE1, SYNGR1, SYNPO, SYNPO2, SYPL2, SYTL2, TACC1, TACC2, TADA2B, TALDO1, TANC1, TANGO6, TAPT1, TARBP1, TARS3, TASP1, TBC1D1, TBC1D14, TBC1D8, TBCD, TBL1XR1, TBX1, TCAIM, TCEA3, TCF4, TENM1, TESK1, TET1, TET2, TFIP11, TGFBR3, THAP6, THRA, TIMM50, TINF2, TJAP1, TMEM108, TMEM11, TMEM131L, TMEM164, TMEM165, TMEM175, TMEM38A, TMEM38B, TMEM39A, TMEM63B, TMEM8B, TMOD4, TMPRSS5, TMT1B, TMUB2, TMX3, TNIK, TNNI1, TNNT3, TNPO1, TNPO2, TOGARAM1, TOGARAM2, TOM1L1, TOM1L2, TOR1AIP2, TOR3A, TOX4, TP53BP1, TPD52L2, TPI1, TPM1, TPM2, TPRKB, TRAK1, TRAPPC2L, TRAPPC6B, TRDN, TREH, TRIM17, TRIM55, TRIM69, TRIM7, TRIM72, TRIM8, TRIO, TRIP11, TRIP12, TRMT112, TRPS1, TRPT1, TSC2, TSC22D1, TSGA10, TSPAN3, TTC13, TTC27, TTC3, TTL, TUBB6, TUBGCP2, TUBGCP3, TULP4, TUT4, TXNL1, TXNL4A, TYW1, UACA, UBA1, UBA2, UBA3, UBA52, UBAC2, UBC, UBE2D3, UBE2I, UBP1, UBR1, UBR3, UNC13B, UNC13C, UNKL, UPK3A, UQCRB, UQCRC2, UQCRH, URI1, UROS, USE1, USP24, USP33, USP36, USP37, USP53, USP54, UTP6, UTRN, UXS1, VAPA, VAPB, VCPKMT, VDAC3, VEGFA, VEZF1, VEZT, VILL, VLDLR, VPS26C, VPS39, VPS8, WAPL, WBP4, WDFY3, WDR12, WDR13, WDR37, WDR75, WDR83, WIPF2, WIPF3, WIPI1, WNK1, WNT2B, WTAP, XCR1, XPNPEP1, XPO4, XPO6, YBX2, YBX3, YPEL1, YWHAB, ZBED5, ZBTB44, ZC2HC1C, ZC3H14, ZC3H6, ZDHHC3, ZFC3H1, ZFTRAF1, ZFYVE21, ZMYM2, ZMYND8, ZNF136, ZNF142, ZNF232, ZNF267, ZNF273, ZNF287, ZNF292, ZNF302, ZNF337, ZNF33B, ZNF383, ZNF385C, ZNF398, ZNF418, ZNF518B, ZNF532, ZNF562, ZNF570, ZNF606, ZNF609, ZNF644, ZNF718, ZNF774, ZNHIT6

Column: Table4.XLSX-Sheet1-mNETs
Caption: Click here for additional data file
Genes (372): AAAS, ACE, ACSL1, ACTA1, ACTA2, ACTG1, ACTN2, ACTN4, AGL, AHNAK, AKAP6, ALDOA, ALG2, AMPD1, ANXA11, ANXA2, ANXA6, APH1B, API5, AQP1, ARL6IP5, ARL6IP6, ASPH, ASPN, ATP1A2, ATP2A2, ATP5F1A, ATP5F1B, ATP5PO, BANF1, BGN, CACNA1C, CAMK2A, CAND1, CAND2, CANX, CAPN1, CASQ1, CAV1, CAV3, CAVIN1, CAVIN4, CCAR1, CCAR2, CDS2, CENPV, CEPT1, CHP1, CISD2, CKAP4, CKM, CLTC, COL12A1, COL14A1, COL15A1, COL1A1, COL1A2, COL3A1, COL4A2, COL6A1, COL6A2, COL6A3, COXFA4, CPT1B, CRYAB, CSE1L, CTDNEP1, CYC1, DCN, DDX3X, DERL1, DES, DHRS7C, DHX9, DMD, DNAH11, DNAJB6, DNM1L, DSC2, DSP, DTNA, DUSP3, DYSF, EEF1A1, EEF1A2, EEF1G, EEF2, EFTUD2, EHD2, EIF4A1, ELN, EMC1, EMD, ENO1, ENO3, ERG28, ERGIC1, ERLIN2, EZR, FABP3, FABP4, FASN, FBL, FBN1, FGB, FHL1, FHOD1, FLNA, FLNB, FMOD, FN1, FYTTD1, GPI, GYS1, H2AC1, H2AC20, H2AC21, H2AX, H2AZ2, H2BC8, H3C13, H4C15, HADHA, HBA2, HBB, HEATR1, HHATL, HMBS, HNRNPA2B1, HNRNPA3, HNRNPK, HNRNPM, HNRNPU, HPRT1, HRC, HSP90AB1, HSPA8, HSPB1, INTS1, INTS13, IPO7, IPO9, JPH2, JUP, KCP, KDM3B, KLHL31, KLHL41, KPNA1, KPNA4, KPNA6, KPNB1, LAMA2, LAMA5, LAMB1, LAMC1, LBR, LDB3, LDHA, LEMD2, LEMD3, LMNA, LMNB1, LMNB2, LPGAT1, MACROH2A1, MB, MCAT, MDH2, MFAP4, MOSPD3, MSN, MTCH2, MTDH, MYBBP1A, MYBPC1, MYBPC2, MYH1, MYH11, MYH2, MYH4, MYH7, MYH8, MYH9, MYL1, MYLK2, MYO1C, MYOM1, MYOM2, MYORG, NAT10, NCEH1, NCLN, NDC1, NDUFS1, NDUFS3, NEB, NEDD4, NNT, NOC4L, NOL9, NOLC1, NOP56, NOP58, NPM1, NRM, NUMA1, NUP133, NUP155, NUP160, NUP188, NUP205, NUP210, NUP93, NUP98, OBSCN, OTULINL, PCBP1, PCYOX1, PCYT1A, PELP1, PFKM, PFN1, PGAM2, PGK1, PGM1, PHB2, PHKA1, PHKB, PKM, PKP1, PLAA, PLEC, PLIN1, PLPP7, PNN, POLR2A, POSTN, PPIA, PRELP, PRG2, PRP4K, PRPF38B, PRPF8, PRSS3, PTGIS, PYGM, RANBP2, RBM25, RBM39, RBM47, RETSAT, RMP64, RNF121, RNF213, RNPS1, RPL15, RPL18, RPL6, RPL7, RPN1, RPN2, RPRD1B, RPS18, RPS5, RRP12, RTN2, RYR1, SAMM50, SAR1B, SCAI, SCARA5, SCCPDH, SERPINH1, SF3B1, SGCA, SGCD, SGCG, SLC22A24, SLC25A11, SLC25A12, SLC25A22, SLC25A3, SLC25A4, SLC37A4, SLC39A14, SLC4A1, SLTM, SMARCC1, SMPD4, SNRPD1, SNTA1, SPDYA, SPTB, SPTBN1, SRL, SRRM2, SRSF1, SRSF11, SRSF3, SRSF4, SSR1, STING1, SUGP2, SUN1, SUN2, SURF4, SYNE1, SYNE2, SYNE3, SYPL2, TCHH, TDRD9, TEX10, TFIP11, TGM2, THBS4, TKFC, TLN1, TLN2, TM7SF2, TMEM109, TMEM120A, TMEM14C, TMEM201, TMEM209, TMEM38A, TMEM43, TMEM53, TMEM70, TMEM74, TMPO, TMX3, TMX4, TNNC2, TNNT3, TOR1AIP1, TOR1AIP2, TPM1, TPR, TRIM72, TSPAN15, TUBA1A, TUBA1C, TUBA4A, TUBB, TUBB3, TUBB4B, TUBB6, TYSND1, U2AF2, U2SURP, UBC, UBTF, UQCRC1, UQCRC2, URB2, UTP15, UTP20, VIM, VKORC1L1, VWA2, WDR33, WDR43, WDR75, WFS1, XPO1, YWHAE, YWHAG, YWHAZ, ZC3H18, ZMIZ2

Column: Table1.XLSX-NETsProtoDM1-external_gene_name; Table1.XLSX-NETsProtoDM1-ensembl_gene_id
Caption: Click here for additional data file
Genes (8): CAV1, CAVIN4, FABP4, FHOD1, H2BC8, MYH8, OTULINL, PCYOX1

Column: Table1.XLSX-NETsDM1-external_gene_name; Table1.XLSX-NETsDM1-ensembl_gene_id
Caption: Click here for additional data file
Genes (46): ACTA1, ALDOA, BGN, CAVIN4, CKM, COL1A1, COL1A2, COL3A1, CYC1, DES, DHRS7C, DNAH11, DNAJB6, DSC2, DUSP3, EEF1A1, ELN, EMD, ENO3, FHOD1, H2BC8, H4C15, HBA2, HHATL, HSPB1, MDH2, MYBBP1A, MYH8, MYLK2, MYOM1, MYORG, NCLN, PHKA1, PKM, PKP1, POSTN, PYGM, SLC25A22, SLC25A4, SLC39A14, SMARCC1, SUN2, THBS4, TMEM120A, TMEM201, TMEM38A

Column: Table1.XLSX-NETssevereDM1-external_gene_name; Table1.XLSX-NETssevereDM1-ensembl_gene_id
Caption: Click here for additional data file
Genes (125): ACE, ACSL1, ACTA1, ALDOA, AQP1, ATP5F1A, ATP5PO, BANF1, BGN, CAV1, CAVIN4, CENPV, CKM, COL12A1, COL14A1, COL1A1, COL1A2, COL3A1, COL6A1, COL6A2, COL6A3, COXFA4, CYC1, DCN, DES, DHRS7C, DNAH11, DNAJB6, DSC2, DUSP3, EEF1A1, ELN, EMD, ENO3, FABP3, FASN, FBN1, FHOD1, FN1, GPI, GYS1, H2AX, H2BC8, H4C15, HBA2, HHATL, HMBS, HPRT1, HRC, HSPA8, IPO7, JPH2, JUP, KCP, KPNA1, KPNA6, LAMA2, LBR, LDB3, MDH2, MFAP4, MTCH2, MYBBP1A, MYBPC2, MYH1, MYH2, MYH4, MYH7, MYH8, MYLK2, MYOM1, MYORG, NCLN, NDUFS3, NNT, OBSCN, PCYOX1, PFKM, PGK1, PGM1, PHKA1, PKM, PKP1, PLEC, PLPP7, POLR2A, POSTN, PYGM, RRP12, RYR1, SAMM50, SAR1B, SGCD, SLC25A11, SLC25A12, SLC25A22, SLC25A3, SLC25A4, SLC37A4, SLC39A14, SMARCC1, SNRNP70, SNTA1, SUN2, SYNE1, SYNE3, SYPL2, TGM2, THBS4, TLN1, TM7SF2, TMEM109, TMEM120A, TMEM201, TMEM38A, TMEM70, TNNC2, TNNT3, TPM1, TUBA1A, TUBA4A, UBC, UQCRC1, VIM, VWA2

Column: Table3.XLSX-cassette-Unnamed_2
Caption: Click here for additional data file
Genes (139): ABCC9, ABLIM1, ABLIM2, ACACB, ACOT9, AKAP13, ALPK3, ANAPC16, ANK2, ARHGEF10L, ASPH, ATP2A1, ATP6V1H, BEST3, BIN1, CACNA1S, CACNA2D1, CAMK2A, CAMK2B, CAMK2G, CAPZB, CAST, CDC42BPA, CDK5RAP2, CELF1, CLASP1, CLASP2, CLIP1, COPS5, COPZ2, CTNNB1, DCAF6, DMD, DNM1L, DTNA, EI24, EYA4, FAM120A, FBXO31, FERMT2, FEZ2, FILIP1, FRY, FSD1L, GOLGA4, GOLIM4, GPATCH8, GTF3A, HECTD1, ICMT, IMMT, IMPDH2, INSR, IQGAP1, KIAA1191, KIF13A, KIF1B, LAMA2, LDB3, LIMCH1, LMO7, LPIN1, LRRFIP1, LRRFIP2, LTAP1, MACF1, MAPT, MBNL1, MBNL2, MEF2C, MFF, MINDY3, MLF1, MPRIP, MSI2, MTDH, MXRA7, MYBPC1, MYH11, MYOM1, MYOT, NADK2, NDRG2, NDUFV3, NEB, NEXN, NFIX, NRAP, OBSCN, OPA1, OSBPL6, PALLD, PATJ, PCNT, PDLIM3, PDP1, PHKA1, PHTF2, PLPP1, PPP1R12A, PPP1R12B, PPP3CC, PRKAG1, PRUNE2, RALGAPA2, RCHY1, RYR1, SEMA6C, SIRT2, SLAIN2, SMARCA2, SORBS1, SPAG9, STAU2, SUN1, SVIL, SYNE1, TACC2, THOC5, THRAP3, TLN2, TMEM165, TMOD4, TNNT3, TNS1, TPD52L2, TRIM55, TTN, TXNL1, TXNL4A, UBE2D3, UBR4, USP47, USP54, VEGFA, VPS39, WNK1, YBX3, YWHAB
